Paper: PMC7612139 (part 2 of 3)
Gene lists read by software from the paper's tables and supplementary files (Rummagene). Names were converted to human gene symbols, whatever the organism studied; row order is not kept.

Column: EMS137571-supplement-Table_S4.xlsx-Table_S4C-Unnamed_3
Caption: target and Tagmentation (CUT&Tag) in VitD or carrier treated cells (Extended Data Fig.8a and **Table S4**)
Genes (2477): JAM3 OPTN DYNLT2B CSMD1 ACAT2 METTL2A YPEL1 SCGB2A2 TCTA EPM2AIP1 EID3 PRKCB INPP4B NRXN1 ALG2 TFDP2 STARD13 RICTOR SEMA3F PTPRA CGGBP1 ADAM19 STOX1 FYCO1 HK3 RAB8A JMJD1C SMG5 TFAP2B YY1 NEDD9 ASAP1 GRIN2A LAMB2 NDUFB5 VPS37B KCTD18 FBXW5 PTCHD1 PXDC1 CYP26B1 AHCYL2 PIWIL1 DPF1 SYPL1 MAML3 AP1G1 GPHA2 TRANK1 SLC25A40 EBF1 MAL CCDC88C TUBA8 PLD4 CBLN1 SLC35D1 ANKFN1 EPAS1 ECPAS GTF2E2 PHACTR3 VWA3B FMNL1 USP3 GALNT4 FBXO34 POLB PSMC5 ASXL1 CHD7 STK31 RBM39 IFITM1 SERPINB5 CNTN4 USP14 HPGD RAB3IP MFAP2 GSE1 KYAT3 FARP1 ARHGEF16 ATG16L2 ATP8B4 FHOD3 KBTBD7 CTNNB1 PGBD2 PACSIN1 AQP7 PBX1 ZSCAN23 CLEC16A C9orf152 CALD1 POM121L12 CORO2B PPP6R3 TNFSF18 LRP12 LRRC70 CPEB2 NR2C1 CCDC6 ITGB4 PIEZO2 AKAP7 TACC2 PEF1 MTHFD1L PHLDA1 NAMPT DUSP5 OAZ2 SOX14 SWSAP1 DDX54 ARF4 EMILIN3 STX18 HDAC3 PDHX SLC2A9 CD99 TUBA1C PAFAH1B2 ITGA9 PCNP ATP9B MAP2K1 ACAP2 NKX6-3 SMAD6 IMMP2L COL6A3 MDGA1 CTBP2 AGBL3 PLGRKT DYNC1H1 CDS2 CDK6 PLAGL2 SMG1 CNOT4 KCNG1 BCAT1 DUSP2 NR1D2 ELL2 CBX6 ATXN7L1 CLDN9 NIM1K GLYAT DNAJA2 APAF1 MGST2 SERP2 GABBR2 SHISA9 KRTAP5-9 TMED5 RASEF SAMD14 CAPN13 TMEM25 ZNF43 ADAT1 EPHB6 ATG7 PREX1 PDCD5 CNPY1 PARP15 PIK3CD SERPINF2 SPSB2 LGALS13 CABP7 TOMM20 DOCK9 PPP2R3A SHISA4 UVSSA FAM167A RPS6KA3 TTC4 FBXO33 CNKSR3 CHID1 ARHGAP20 MBD3 RHBDL3 FOXJ2 NRXN3 ZNF217 SEC61A2 PABPC5 GRHL3 TP53I11 POMT1 TNFRSF10A TP73 ARHGEF9 SPSB4 ZFYVE19 PMVK DYNC2I1 IFT25 RLBP1 NRXN2 FBXW11 DENND4C KCNQ1 EML2 SLC12A8 KLC2 PDCL2 ZNF333 ETV7 PRKACB IYD ECEL1 TFAP2C ABCC1 TGM4 UNKL CERS6 PEX5 GPR12 GPR18 PPP1R16B CFLAR AADAC DDIT4 SLC2A7 CNOT11 FOXB1 EPPK1 SLC7A5 FBXO47 ATP8B1 KDM4C ZNHIT3 TDRP ATP6V0D1 SS18L1 S100A6 BCAS3 EIF5A STK38 MMP17 THY1 SP1 RASAL3 EIF2A PHF20 MTDH ATP6AP2 TMEM117 PAFAH1B1 KRTAP5-5 CD226 CENPM UBQLN2 IRF2BP1 NOTCH2NLC STRA8 GPR68 UBTF SDHB MSL2 TNS3 APC PLD6 FOCAD SGMS1 PLXNA1 HSPD1 TCF25 SOCS1 IFNG NDST2 UQCRB CD74 ZNRF1 AOC2 TAFA5 PPM1M SARAF SOD1 DNAJB12 LMO1 ZNF688 SESTD1 KDM5B CES1 OR1M1 C11orf96 RALGDS ZMIZ2 STRBP ATP5MC3 ATP12A INPP4A BCAS1 INSYN2A COL13A1 MMP15 TALDO1 CCSER1 TACC1 FYN MED7 KCNJ18 ZBTB20 ZFHX3 PTK2 APOBEC3A_B ZP1 RUNX2 EDN3 TMEM14B PPP2CA PDE4D GGA3 WFDC12 SH3BP5 SULF2 RASSF2 ITGA4 SPOPL CDH20 IL6R MTF2 UCHL3 DNAH7 ADPGK PIEZO1 TMPRSS5 AFF1 SLC37A3 BAG3 RD3 ADAMTS8 CCDC200 C2CD5 ARL14EP SUPT3H SLMAP LRIG1 MPDZ MT4 THEM4 LMBR1 NTSR1 TENT5C MYO18B HS3ST2 MTIF3 MICALL2 TNFRSF11A EXTL3 PSMA5 MAGI1 TMEM132B NTM DBNDD1 MTMR2 C17orf67 STIP1 GLIS3 SLC9A9 ADGRF1 ACOXL CELF2 GPSM3 CNKSR2 D2HGDH CXCR6 CFAP54 OR4E1 CFAP46 LOXL4 DACT1 FAAH2 RPL38 VIT UBIAD1 IL18 VASH2 WNT10A ALDH6A1 VOPP1 TLL2 GNAI2 AUTS2 MOCOS NLRP3 WDSUB1 TCEAL2 PNMA8B TINF2 CDC25A TTN PRELID1 OR4C13 EIF2B2 UIMC1 SNN C17orf58 ACYP1 ENTPD7 ENTPD6 STEEP1 INMT AK2 TMPRSS13 RFX3 PCMT1 PMF1-BGLAP PLA2G6 ZNF385B DAPL1 PRKCH RFFL CRB1 QRICH1 HBP1 PPP3R1 ANKRD33B RGS3 CORO1A SH2D1A ANXA6 CYTH4 PGAP1 LRRFIP1 FOSL2 UBC PMM2 TEAD1 CD6 WRNIP1 NOCT GAPT MYO6 CSGALNACT2 BAIAP2L2 SIX5 ANO10 CLNS1A IL18R1 GAST ATP13A1 FAM86B2 TANK PTH2R ADAM11 BCAR3 ZFP36 CHRNA9 RAMP1 CLN5 NTRK3 TTBK2 NFX1 TMEM273 KDR LSM4 FARP2 STK17A C2CD4D USP36 PAG1 SNTG1 COX10 P2RX4 KLF6 PLEC DNMT3A ATP23 ACACB PARD3B GCNT3 CILP2 SMC3 DSTYK PTPN11 PLEKHG4B GPAT4 CLPTM1L TCP11L1 HSF2 CLPB FAHD2A BCL11B RIT2 ABL1 CLCN3 UBR5 LMNTD1 PRDM14 LRRC4C CSGALNACT1 FAM222B DHRS7 OSBPL3 DYSF MPRIP SLC5A1 TNFSF8 LY9 PTPRC MAP2K3 S1PR4 SPDEF CYB561D2 PTGIS DUSP10 C8orf34 NPFFR2 TEX22 ARHGEF6 IL19 MAP3K15 HDHD3 SLC2A1 DTX1 MAP2K5 TRPA1 ASB1 PAX1 STN1 KCNIP2 GCOM1 VAV3 SPIDR GSR PRPSAP1 OR4K5 DGCR6L LAP3 WDR81 YWHAB RPA1 C1GALT1 ST8SIA5 CSDE1 CISD1 ACVR1B AIRE CKLF-CMTM1 GCNT1 JMJD7-PLA2G4B ARHGAP32 TMEM247 ASB2 ASCL2 PHACTR1 STAT1 GLG1 FOXN2 ZNF395 LMTK1 TGFA FGFR1 DDX18 WIPF1 NPAS1 CANX SETX CELF4 TRIM69 APOA1 KHDRBS3 KCTD12 SNX9 CCSER2 DEFB115 DTNA PHTF2 TMEM106B HSD11B2 ST8SIA1 KDM3A KHDRBS1 KCNN3 ATP2B3 IPO8 UBE2D3 SLC36A4 ZFP36L1 NUP210 BTLA TMEM131 F2R CCR6 CAMK2G TMEM263 AVL9 MYO1A SLC25A51 CD46 ZNF281 CYFIP2 SLC6A4 LIMD2 CHMP3 APEH GHSR DHRS3 TMEM18 RRM2 HERC3 HDHD2 ELMO1 AGO3 SEMA6C SPIN4 CORO6 TNFSF14 ZNF177 MED30 LOC728743 CCDC192 SRPK2 IL15RA ACVR1 GAD2 ZC3H4 PTEN TRABD2A TYRP1 GPI HACE1 FLVCR2 AGPAT1 NT5C RPS6KA2 SEC24A AIG1 PHLPP1 KCNN4 EBF3 BCL2L14 TXLNB NR4A1 EXD2 RSPH3 CREBL2 NACC1 FAM177B PARP3 CNTNAP5 MAN2B1 C10orf105 ZBTB35 RNASET2 ADK SLC25A37 OR11H12 SLC15A1 SQOR RGS10 TMEM209 PRDX1 DUSP6 DOCK11 ZBTB17 MAPKAP1 BCR ARL4A ELAVL1 AIFM3 MSX2 FHIP1A FOXK2 SLC25A4 TNFRSF25 SIRAL2 OR1D5 CCL4 OGDH CCL11 HSPA8 PDE1C IKBKB PLA2G4E DNAAF9 LRRC74A NOTCH2NLA SRPRB CLEC2D ISG20 BRCA2 TRIM8 NOTCH4 VPS36 KAT14 ECSCR NPHS1 GDNF LRBA ARPC5 EPB41L3 OR13J1 MAP3K8 CD5 ARSJ SACS LRRFIP2 BEND5 MACROD2 TMEM217 GATA4 DDX21 HAPLN1 ICAM2 RMDN2 ACAA1 LARS2 NR2F2 TSPAN33 ZCWPW2 GPR183 PIWIL2 HINT1 EEF2K RHOG CRELD2 CRYBG3 BRD1 NPAS2 ELL PBX4 SMIM23 RPS6KC1 EXT1 TMC3 C6orf132 MOSPD1 CEMIP2 JAZF1 TRAM1L1 NKAIN3 CCN4 ALDH3A2 MYLIP TMEM92 TACSTD2 TRIB1 HECTD1 ALDOA SPECC1 GALNT17 EPHA4 DRC9 ITSN1 NMUR1 PSMB9 CYB561 SPNS1 IL1RAP MYG1 C2orf42 IRAK2 RFX6 PHOX2A ENDOV CPOX DERL3 SCML4 ARID5B SIGLEC8 ABLIM2 SATB1 ZDHHC9 ADAM8 PDSS1 MED13 CDC42SE2 SHISA2 PYM1 BBS9 LAPTM4A TTF2 CD69 WFDC6 DDX10 CEP20 COX20 TAGLN TIAM1 IL1R1 HCCS CPD ZNF335 CPEB3 PRDM1 RAB28 BICD1 ANXA7 CCR3 UBE2K BCL10 HOMER2 PSORS1C2 TRIM38 SELENOO GNA14 FAM133B NUSAP1 RNF186 BMAL1 HYAL4 BSND DENND5A AHR ASCC1 GMPS IDE NSUN5 LARGE1 SNX6 EMB HAVCR2 PLXNC1 TTC22 ZSWIM6 PSEN2 STXBP5L STOM ESYT2 STARD3 MLPH MICAL2 WWOX FBRSL1 MBP APTX POLA2 MAD1L1 KCNH5 TMEM52 RBPJ UPP1 STK32B FMNL2 ZNF212 ANKEF1 CAPZA2 HPCAL1 BCKDHB YRDC USP22 ZNF500 RABGAP1L RYBP EPS8L3 TSC22D2 BAMBI SPATA24 PSMF1 PHYKPL PHF11 CREBZF MPZL3 DPYSL4 PTGER4 ZNF648 HASPIN GDF11 KCNC3 NUP62 AP5S1 PCK2 ROCK2 PLEKHG7 CLDND1 SH3PXD2B GCLM TATDN2 NFKBIZ MGAT1 PKN2 ANGPTL2 GABRA2 FAM219A ZNF414 RINL ELF1 BTG1 HCN4 CD163L1 MAPK6 RAB35 YWHAQ SRRM1 CTSB XRCC2 DAGLB AGPAT4 BSPRY LTBP4 HSPH1 VAC14 NDRG1 GIMAP5 DENND4A ATMIN PRKAB1 SH3BP5L SMIM29 SYTL1 EPHB1 CLSTN2 ARHGAP21 CC2D2B GSTP1 ILDR2 SMAD7 IRF4 CRYBG1 LAMA2 BHLHE41 CCN6 CPAP RLF LYN CIMAP1A STARD9 CNGB1 CH25H SLCO4A1 TIMM13 ABHD13 PTH1R FAM89A ESPNL ATG10 CD302 ZAP70 MAP3K20 RUMY4 ULK4 AOPEP TOB1 MXI1 FNBP1 CBLB BCL2A1 TPPP3 CSNK2A3 OPN1MW ZFPM1 NFE2L1 NBPF8 CPSF4 WBP4 MS4A7 ZNF644 EOLA1 SAR1B RIC1 CNTNAP4 GTF2I RAB8B WIPI1 PSD4 C5orf34 ARPC3 UBASH3B DYNLRB2 CHRM1 TRMT10B C13orf42 C22orf42 CARD11 RHEB LTA CYP20A1 CCR4 TPM4 KCNA3 RAP1GAP2 STK35 UST BIRC2 MRPL33 OST4 TRAPPC9 TMEM62 VAV2 ZNF621 TRAF3 ANK2 IL18RAP AMPD3 ERH CPT1C TBC1D7 RNF145 SOCS3 HDHD5 LPIN2 FAM131C SP140L LBH KLF13 CLNK RUNX1 ZNF337 RAB11FIP4 CHST7 RBM43 RRP12 TMEM39B PSMG1 MBNL2 GNL1 PITRM1 CTPS1 STMP1 ANXA2R CYLD FAM187B SEPTIN2 APOBEC3H TRPM5 C1orf216 FGD2 GSC ZMYND19 SLC41A3 UBXN7 FOXN4 ZNRF2 GNRH2 TNFSF10 CCAR1 PARL SIGLEC16 STRIP2 ARID1A KITLG RASSF8 TBC1D14 GLUD1 ATP5MJ RUVBL1 MRLN CD2 SBNO2 EEF1AKMT1 GALNT3 SUZ12 FAM168A THAP12 SPEF2 IL10 GALNT10 CD53 NAV3 CIC NFATC1 RECQL CSMD2 CRY2 FGR FRMPD3 PQBP1 TMEM141 ARHGEF28 GPM6A TADA2A BZW1 PLCL2 CHAC1 CXXC5 NFAT5 GPRIN2 NOSIP GIPR MGARP PPP1R17 AKR1C8 BCL6 UBAC2 TIPE3 GAP43 SNX24 PDE2A APOBEC3D SEPTIN6 OTUD1 IFI27 TNC SLAMF7 STAP1 IFNAR2 CDH4 SLC1A2 DIRAS2 TRAF5 ENTREP1 PGS1 CA8 SIAH2 TSHZ3 QTMAN TNFRSF18 TTPAL CCL3 CASC3 PROM1 CDC7 PTGES ZPBP2 CDH1 ELAPOR1 PREP ITPKB NAA25 DLGAP5 CAPZB R3HCC1L MAP4K4 RASGEF1B SMURF1 WDR27 GCLC TMX1 SPRTN AVEN TMEM267 RASA3 FMN1 MCFD2 INTS13 DPY19L3 MRTO4 PSD2 ANKRD49 IL2RB FBXW10B ZFAT DAPP1 OR5K1 ZBTB10 NTPCR RGS17 IRX6 RIC3 BTN3A2 TRIM25 C14orf119 LPP UBE2L3 CACNA2D3 ZNF469 SNX7 TSC22D3 HIC1 FER1L6 RADX GRB10 BFAR EFHB NKAP PDE4A CLEC18B BBIP1 MTMR3 PIM2 MAP2K2 NBPF15 SHF DHRS12 LTBP1 HECW2 TMEM178B TNIP2 QTGAL ACTR5 HIP1 NSMCE2 GOLPH3 FRMD4B PCBP3 OASL COA5 CHST15 DNAJC18 RGCC CARM1 NOVA1 SMS PPP4R4 CHST3 ZMAT4 MTFP1 ENTREP2 PRKCQ TMEM64 DOCK1 APBA2 PHC3 FDFT1 SLC27A1 SNX25 SRGN MPEG1 MEX3C ZNF599 EFR3A GARIN3 CHAMP1 DUSP16 PACRG FKBP3 PLPPR1 NBPF10 NRP1 ALDH4A1 C10orf67 ATP6V1D LRRC61 TNFAIP8 STAB1 SNTB1 ART1 HS3ST1 LRP8 OR5V1 SPIRE1 PRKG2 CASP8AP2 DENND10 AOAH IKZF1 HSP90AA1 SELENOF PYROXD1 ADGRV1 PITPNC1 RASA2 ST8SIA3 GAS7 MARCHF4 NUMBL AKIRIN2 CLCN7 TERT KCNQ2 SLC17A3 RRM2B TRHR DGKB ZFYVE9 GNPDA1 BIRC3 PTGDR JUNB KCTD19 DTHD1 ARHGEF10L HECA ABRACL CADPS NFKBIA TSEN15 ZBED5 TAS2R1 TMEM170B ABI1 KCNK9 UNC5A GABRB3 RAB31 TBC1D2 FGF18 ZNF664-RFLNA RRAS CAMTA2 POLR2J3 ZMIZ1 CCM2 NFKBID KNOP1 TRAPPC10 DET1 ARL17B ARL4C SLC16A11 TSPAN5 TLR2 CFAP74 DGKD NEK6 CARNMT1 IPCEF1 HAVCR1 USP50 SRCIN1 CCNI PDP2 SORL1 STRADA OTUD5 MAP4 KCNA1 GRIK3 EHF ATCAY TMEM41B MEIKIN FBLN7 GOLGA8B NYAP2 MGRN1 ITGB1 PLN SERBP1 TDRD7 CDCA4 MYCBP2 SLAIN2 STPG4 CASTOR1 CASZ1 RAC2 ETNK1 SAYSD1 TTC9C RASGEF1C HMGCS1 XCR1 MPP7 OR2T8 NCOR2 RUBCN TENM3 KDM8 PTPRJ C8B SDCCAG8 LEPROTL1 OPN1MW2 GPAM PDCL TAF1B CDH11 SMIM21 SLC38A1 CD274 SNX18 FNIP2 ASB9 NCKAP5 CHD8 SWI5 MKLN1 STIM1 PTPRE ZBTB7C IBA57 TXNDC5 SPAG1 TMEM132E CCDC102A CIB1 ATP2C2 GPATCH3 PPP2R2D ADAMTS2 ABCA12 OR4X2 TM4SF1 OLIG3 C12orf76 RUNX3 PKDCC XPNPEP1 RNF19A SOX9 BACH2 ST3GAL4 PRDM13 IGFBP3 SKIL NSMCE3 SLITRK1 SAMSN1 RXRA SHLD1 SERINC3 PIP4K2A CARD19 PFKFB3 ZNF184 JADE1 ATF2 PAFAH2 MYO7A FADD TRAP1 GPCPD1 HBS1L GLP2R MTPN ATF3 H2AC19 NCALD SPSB1 CYTIP NBEAL2 HAPSTR1 OR52K1 GPBP1L1 IL7R EMP1 PAMR1 KIAA0319L TESPA1 INIP CAMK2D H2BC12 CORO1C SLC11A2 GJA10 ARID3B TXNRD1 SACK1D FOXD4L5 IL10RB SUSD4 BRMS1L TRIM5 PCSK1 OXSM MEGF10 LRRC27 G3BP2 TOB2 SLITRK6 SCAI CALN1 ZNF460 SELPLG NFYA PCSK6 RCN1 SMARCA2 OSGIN1 LACTB ASIC2 COX11 COL22A1 WDFY4 PTGES3 PVRIG RFXAP PRKCE TLR9 HHAT TMEM14C MAFA CTNND2 SDCBP VWCE FAM111B MYO5A POU2AF2 SMIM20 GATA2 PAPPA2 TSNARE1 KRCC1 CNTN6 KDM4A SIPA1L1 ADGRB3 GPR6 SLC4A7 PSMG4 AGTR2 PCARE TAC4 SUN2 ARHGAP18 COPRS SKAP2 ZFYVE28 LRRC32 TMCO4 SLC25A28 SLC16A7 PRAG1 MCF2L2 EEIG1 CD180 ZNF267 GRAP2 AIM2 RCSD1 PLCXD3 AMN1 SPHK1 IGFL2 IL2RA SLC7A10 BATF KPNB1 KMT2A NARS2 PDE5A METTL25 INSM1 SNTG2 PTPA ENDOD1 ATG16L1 VMAC PIMREG CKMT1B TGFBR2 SLC16A13 MANF SYT16 ALX4 PEX6 ZNF703 INSIG1 SLC6A17 CD38 OR10AD1 SLC18A2 TNR TPTE PTPRT APOL1 NOD2 SLC51A JUN CLIC5 NDST4 LAMA3 AOC1 PABPC1 ABCA3 VASN GSX1 EPM2A PPARGC1B B2M KIF3A KCND2 UXS1 HIF1A DYRK1A PTPRD USP25 LAMTOR3 BAD KLHL21 JPH2 FAT2 DOCK10 TBC1D1 TLE2 TUBB ST8SIA4 MAP3K14 CD164 H2AC15 POC1A RDH10 GXYLT2 SLCO2B1 ELMOD2 VPS41 POU2AF1 KIF7 PHKB CACFD1 EFHC1 WNT4 TTC29 ZDHHC19 LFNG DGKZ CSRP1 IMP3 MCTP2 GPR34 ADCK2 PDE4DIP ZIC4 RAB5IF SSBP4 SGCD AJAP1 OR13C5 ZC3H12D GPR78 IL12RB2 SYCE1 C11orf91 SLC19A2 CD96 KLF14 BNC2 KMT2B NR3C2 TYW5 PLPP4 DENND11 TSSK6 DNPH1 SYTL3 RORA FAM162A TCAF2 ATP6V0A4 TPK1 MTA1 DENND2B MIDN SH3BGRL3 NCK2 KIF2A GLDC FNDC9 MEF2D HIPK1 ARIH2 MRPS18A PALM2AKAP2 FOXP1 EIF2S1 EMX1 IQSEC1 SOD2 ATRN KGD4 MVP BCL2 SORBS2 NT5M CXCL13 STAT3 RAB27A WDFY1 GRAMD2B SLC35H1 CTU2 DENND1B GGT7 ATP2B4 TBC1D7-LOC100130357 SMNDC1 CDKAL1 BRINP3 PRKCA DNTTIP2 SPPL2A LTBR SYK INPP5D IL36R KLF2 SLC24A2 PPP1R7 ARAP3 RLIM DLD SLA IL1R2 SLC16A2 WDR1 FAM53B ICOS GLB1 VCPIP1 AGO2 CHAF1B RBP3 PLB1 B3GNT2 MKX BMPR1B CCDC170 NOS1 MACF1 TRAT1 MBTPS1 GIMAP4 ERLIN1 FKBP5 CACNG4 ZDHHC11B TRAF4 POLI GABRG3 EGLN1 DTNB ETS2 SMYD3 ENOX1 GPR88 ZNF506 FRMD1 TMIGD1 SLC17A2 RELL1 FBXL5 KSR1 PIK3R2 NOL4L MIS18A LBR OVCH2 PFDN5 NME9 ZNF808 SNAI2 GNG4 LRRC8B CXCR4 PTPN4 PRIMA1 CIAPIN1 MAML1 ZFP36L2 EFR3B SLC22A4 BMP10 S100A11 STH ATP2B1 ADTRP CSNK1E MSN NDRG4 TNFRSF9 ZNF608 EPS15L1 ANKRD30A RBPJL TBX3 CTIF CMTM7 NEURL2 GAPDH KLHL8 CLBA1 PSTPIP1 TEX28 SEL1L3 NIFK HUS1B CCDC34 SACK1A XRCC6 ANKDD1A AKR1E2 CYRIB HIPK2 MREG CALR PHLDB2 SLC25A26 AQP4 CLCN4 VIPR2 FAM90A26 HDAC7 H4C8 TEN1 BLMH SCN9A VDAC3 TMEM200B MAPKAPK3 TCF7L2 TMEM35B ZNF595 MAF FSTL4 MAST4 GOLGA8A AACS SSH1 RHOH BTBD9 POU2F1 EVL SMAD2 SCN11A LMNA VCX3A LMAN1 CIMIP2C STC1 OTOF CLCA4 SLC26A4 IFRD1 PDLIM7 BTD FASLG CD47 NIBAN1 AMACR PXYLP1 GSTM5 ABCB6 NABP1 CSF2 RPL6 GALM LIMS4 NFE2L2 CSF3R TMEM114 LRSAM1 TUBGCP2 OXSR1 PTGFRN SRRM4 SNCG TNNI3K IFT57 FRMD3 GGACT OAT GCC2 LYST SLC9A8 SVIL CYBRD1 DESI2 SERPINB6 ODF1 FRMPD2 ANP32E GABARAPL1 TMEM218 PF4 IQGAP2 LDLRAD4 PARP1 C16orf82 LCP1 SIPA1L2 SEC62 CORO7 ANAPC5 MMP20 APOO CYP17A1 TMEM119 ACTL7B ETV6 HABP4 MCOLN2 VTA1 MAPK4 TIMCC NUCB2 LEPR SMOX MAT2B MRPS31 TBC1D3B GPR55 CDKN2A DMRTB1 ROM1 IL23R SYNE1 GRM5 CWC15 KYNU DCP2 ATM PPP1R13B TMPRSS4 TMCC3 GRPEL2 NAB1 LIPC OR1F1 MAZ MAP4K5 MRPS24 ABCB1 ANO5 SLC51B KATNB1 SPAG9 CYTH1 CRP CD247 IGDCC3 ZBED2 BFSP2 PTPN2 SF1 MN1 MTFR1 INVS RAPH1 PROC JMJD6 ZFP82 SLC52A2 RNASE12 MTMR10 TRIM49B CYP26A1 FEZ1 LMX1B RAPGEF2 RPS6KA5 IL20RB STXBP6 CLTC SEPTIN11 ST3GAL1 L1CAM UNC5C NINJ1 CPEB4 MKKS CDKN2B LMTK2 ANKH CYCS SLC27A4 SEC14L1 GAS1 CDC42EP3 NPIPA7 NFKB1 SMOC2 MRPS22 PPM1K TRIM26 OTUB2 CSF1 SOS1 C12orf57 SUSD6 AP3M2 PLEKHO2 AUH ITK VAMP1 SERTAD2 MZF1 ORC1 SCAF11 MTX3 SEMG2 ZNF148 MTHFS GPX4 PPP2R5C SCARB1 LRRC8D ANKRD46 ARID5A ARHGAP8 RAPGEF1 LIMS1 SUB1 MTMR1 THAP1 LCN9 MAPK10 PSMB3 SEH1L FCHO1 FOSL1 CCDC107 ATG9B GRK6 IZUMO3 EFHD2 MBD2 AMOT SBSPON EEPD1 TEX48 RAP2B LTBP2 SEMA6D MAK ATP1A1 CCND2 B4GALT5 FCGR3A DENND2D ZMYM3 CD28 TRIB2 ATP2B2 UBE4B PHF14 PDE4B OR13F1 PPP2R2A PRELP P2RY4 CISH EPG5 C2CD4A TRPM3 PTP4A3 ZCCHC2 ASCL5 NKAIN2 GSDMD KRT8 AP4E1 KCNJ1 SLC35G2 NMBR RPUSD4 PCYT1A LHX2 RNLS ULK2 ZNF544 PRR22 RASGRP1 RASGRF2 AKAP13 ANO6 NINJ2 LASP1 IREB2 NACAD TM9SF3 ARMC5 ADGRL4 LGR6 CES4A ZNF354C ARHGAP45 BANP RIMS3 STK39 S100PBP NETO2 ARHGEF3 HRH1 CCDC12 TYROBP ASF1A TP53BP2 TMEM185B KCNA6 MFHAS1 MICU2 IMPG2 MINDY4 RAD51B MTSS1 NIPAL1 EXOC4 NCBP3 GCA ZNF827 INSYN1 CEMIP FGFRL1 DHFR LAT2 ZMYND11 MEAK7 AMFR SMG9 SAMD4A TXN ROCK1 TLNRD1 MYO1B HIVEP3 RBM26 FASN CD80 CUX1 PCYOX1L SLC19A1 CXCL12 DUSP1 SRXN1 MAP1A SLCO3A1 RANBP3 ACOX3 HMGB1 FGF1 RPH3AL NUBP1 SLC22A11 THEMIS FURIN HCFC1 PAN3 TRAF1 RTN4 NOTCH2NLR ARHGEF7 CTCFL DMPK RESF1 FSHB TRIL NUDT15 TARBP1 PLCXD2 PRR15 FOXN3 GMDS ARHGDIB MSMP NRDC ETS1 CDH8 ABR DIP2C CHRDL1 CLU CLDN23 FAM133A CALM1 SERINC2 CAMSAP2 RUNX1T1 SIRT3 FAM107B MTBP SHANK2 CD7 RPL39L CCDC51 ATP6V0C ENKUR WSB1 TSTD2 KMT2D LHFPL2 PLSCR4 LINGO2 PCBP1 TNNT2 SNAPC3 APP LY86 ATP8A1 AHNAK ERN1 PTPN6 MTERF1 RBM15 SREBF2 HLF VMP1 COL27A1 SMAD3 CCDC83 COPS8 SLC14A2 EPC2 GAB3 XPO6 MESP2 AHRR USP13 CDC16 PCIF1 CERCAM HACD4 GREM2 ESCO1 DMD SLC25A42 RIMKLA OR1K1 GLIPR1 NCF2 FBXL17 BICDL1 DDX6 ACTMAP MAD2L1 LY75 RSL24D1 VN1R3 UBA1 SETD7 S1PR1 ADNP COX4I2 POC5 ANKRD12 MFSD6 MALT1 GLI2 FAM78A SIK2 TNIP1 ADAMTS7 BTBD19 KANK1 CD300E ATP6V1G1 CCNO CYP1B1 IRAK1 PRMT2 SLX1A SYTL2 GLS STMND1 STK24 LRRN3 CCR5 GTSF1L AGTR1 KLF7 DMRT2 ZNF860 CCR2 CRACR2A ELOVL5 FCGBP DDX56 FSTL5 SAP25 CAPNS1 EGF LRMDA SPINK14 AKNA KLHL42 GFI1 ZSWIM5 PFKP SDR42E1 IQCM NCOA2 MAPK13 SH2D6 CCND1 CBFA2T3 IL33R CCSAP JARID2 PTRH2 TRAM1 KAT6B CEBPG MSR1 RIPOR2 IRF2 SRSF7 DIP2A ZBTB7A IRF2BP2 E2F3 RCOR3 PRSS56 ITGB2 COQ8A ABCC10 IL20RA KRAS ARHGAP33 PRKAR1A IKBKG ZNF770 GNA12 TATDN1 HLCS IL10RA ANKRD30BL TMA16 OR56A1 PSMD1 NDNF RNF19B ABCD2 HCAR1 ARK2N PIGV DMBX1 LCLAT1 TOP1 KRT79 CREB5 H2BC5 COX7A2L TBX1 AAK1 CCL28 SACK1B DSCAML1 PRPSAP2 NPR3 PLCB3 NPR2 KAT2B NT5E PHF13 CTLA4 ABCA1 MYT1L INSYN2B CASP8 CAMSAP1 RP1 IGFBPL1 TGM5 C3orf18 STAB2 TREX1 TMC1 FSIP1 OCA2 CNOT1 IRX1 ABCB10 GRAMD4 PIK3IP1 AMZ2 SLC25A45 NXT1 PFDN1 CAPN14 CDH17 CCDC174 ADAMTS18 CYP24A1 P4HB TSPAN6 ERC1 TM9SF4 SLC39A10 NSUN7 CTSL GATD3 TNFAIP3 TMEM132D TAX1BP1 PDZD8 POLR2E MYO18A AQP12B WAPL NMNAT3 PROX2 HHEX STAT4 CBX5 SGK1 STK10 NRP2 POLR3GL TNRC6B FLI1 STT3B VASH1 SUV39H1 PPM1N TMPRSS6 HMX1 PLAGL1 GP9 TUT4 CRTAM SKI NFATC2 EPDR1 RBM38 ANXA1 CDK19 APLP2 ATXN1 LOXL1 GAK CC2D1B CCL20 AMOTL2 TULP1 PLG ARHGAP15 IFFO2 DPY19L1 RASGEF1A DNAJC5B GINS4 TRARG1 CNIH3 CCDC97 PLD5 ATF7IP CDC14B ZNF282 SLC25A25 IL6ST ZDHHC24 PDCD1LG2 KANSL3 DENND3 EED TNFRSF8 PLCB4 THEMIS2 BPIFA2 DUSP4 NOTCH2 DICER1 MBNL1 HIVEP2 ZNF716 TTC39C ARFIP2 ADGB LRFN4 GPR26 TLR5 ADGRG1 EIF2S2 TBXAS1 RIMBP2 SH3KBP1 PILRB POLR1E CPQ SPATA13 ATPSCKMT LRRC57 ADAMTS10 MDC1 FOXO3 ELMO2 HHLA2 ST6GAL2 KDM2A RNF213 PPIF BACH1 GAB2 SDK1 SHLD2 RBM4B HUWE1 OSBPL1A TMEM230 PDZK1IP1 TTC34 HMGXB3 MEPCE ABHD12 AMN HLA-E DCAKD CCDC141 TAB2

Column: EMS137571-supplement-Table_S1.xlsx-Table_S1D-Unnamed_8
Caption: were upregulated and 134 genes downregulated in patient CD4+ T cells (Fig. 1b and **Table S1a**)
Genes (1971): ARID4B TMSB15A CRTC3 CASP10 FAH TDP1 BBC3 NPHP3 IRF2BP2 DIAPH3 PTPN7 AZI2 MIA2 KIF5C P2RX7 PIP5K1B ERN1 ERCC6L C11orf58 MAPKAPK2 CDC6 TRDMT1 LY75 CCNE1 SLC35E4 TPRG1 TK1 B4GALT2 PATJ MGST2 XAF1 HLF JPT1 USP53 APBA2 KIF18A SECISBP2 ACACA PDCD4 PIGL NIPA1 PTPRK ABCA5 OAS2 CHAF1B LNPEP HEXD MRE11 PCBD1 HPCAL4 EVL SLC19A2 DERA FAM117B MAL DBN1 SPP1 BTN3A1 CRY2 NRBP2 ARMC8 CTSS CDC37L1 PRRG4 ATG12 MDM4 APOL3 DHX58 GINS3 TFG SHFL RFT1 GCNT1 CKAP2L NCF4 AKAP13 RDX TCF7 EOMES KRAS SYTL1 NSMCE4A TAP2 CHD6 PSMG1 DPCD RAB12 DNAJB14 GFPT1 HMGCS1 CTBS MBNL1 CDC20 DPY19L1 TWSG1 SEPTIN8 FCHSD1 TRIM23 TRAIP SAPCD2 GBP1 TNF TTC7B WDR5B WDR33 SLC41A2 ZNF559 PRMT2 TICRR TRIM21 MSH6 FNDC9 BIRC5 TRAF3IP3 SYNE2 PLAAT4 LEF1 OMA1 ZNF550 SPAG1 PYHIN1 PAG1 ZMYM5 SAMD9 CENPN STRIP2 DTYMK B4GAT1 CD48 GKAP1 RAB30 WWC3 QTMAN MCL1 ARLN KLHDC7B GAL CYLD ABHD5 TLCD1 SSX2IP KIF15 TYW3 SLC35D1 GNA11 CD96 SAMD4B TAGAP STN1 CLEC2B CDK2 TCP11L2 KMT5A GIMAP4 NBPF1 DLL1 PFKM ZNF564 CCDC150 CTSC SPIN4 PLAGL2 BCL2L12 GPBP1L1 B2M KLHL5 ITPKB IFT38 GZMH OFD1 PARVG CASP8 KRT1 CDKL5 SLC12A7 EPSTI1 KLF3 AFF4 CAMK4 CAST PSMA3 TTC17 LGALS8 SLC29A1 NEK6 PKN2 POLE4 PAOX TPM4 CCDC90B LHFPL6 LNPK TMEM33 HERC1 PNP SLC4A7 SMDT1 VARS1 EPC2 LATS2 TNFRSF13C RFC2 MAP9 CMC1 TUBB TAPBP INO80D AKIP1 ID1 C8orf88 USP32 IRS2 PLCL2 CCDC51 ANP32E DUSP8 PRDM1 PDSS1 NAA25 ZBED5 RAB11FIP1 HSPD1 SELENOM EFCAB11 MAST2 QPCT CD160 TBC1D8 FCGBP HECTD2 OCLN TYW5 TFDP1 CEPT1 NRIP3 TSPAN31 ALPK1 ZNF32 MEOX1 GALR2 EEF1AKMT1 SENP7 APOBEC3B FUT8 TMEM200A TNRC6C OGFRL1 GCSAM RBBP6 TAF9B UTRN MOB3C AHCY OSBPL10 ZNF597 MSANTD3 DCAF5 TEP1 ZNF879 GNAS SDC2 HADH ITGB3BP SMCO4 IL7R CLK4 FAM13A VSIG1 AUTS2 MCM4 NSG1 MDFIC UBASH3B PATL2 ADCY3 RESF1 CENPA TEAD1 NCEH1 STK3 ZNF586 SLC25A17 ATAD2B ARRDC3 LUC7L3 UCK2 AK4 NOL4L UGP2 PCGF3 AHI1 FANCE ATP8A1 ZDHHC17 UBASH3A DPH6 BMAL2 SYS1 SKIL PARP12 TMEM106C CCL4 CDC50B CDCA4 LSM2 DYNC2LI1 NEK2 TYMP NFIA MORN2 IL3 MAF CARD16 CCNL1 ZNF282 TTC39B PLEKHA1 KBTBD7 NUDT15 ISG20 POGLUT2 MAP4K4 IFI44L YTHDC1 MIS18A TEAD4 LGALS14 MRPL17 NUP58 PIEZO1 ARHGAP21 RSF1 STAT5B KBTBD6 TFRC LMNB2 CCNG2 RCC1 GLO1 UHRF1 CGAS NUB1 INCENP IRF7 H2AC16 CDK1 RASGRP1 TOR3A DBF4B RBL1 SPTSSA SLC25A13 NUDT1 MAD2L1 EVI2A PRKAB2 INA HJURP PCED1B CCZ1B BRI3BP GPRIN3 OTUD7A EFCAB13 MTHFR TST ZNF805 DNAH1 EBP GPR155 AGAP9 NUSAP1 USP12 SFMBT2 NAA50 STAT4 EXO1 BRWD3 BRIP1 LSM4 SPINT2 DTWD1 ATXN7 AK9 FAAH2 IL10 NRGN AFDN ATP7A MPZL2 BCL6 SEMA4D FCHSD2 ZNF222 HMGB3 BCL2L14 ENPP2 USP11 DOP1A NEFL BTN2A1 ARIH2 RFC3 STIL KPNA5 AKIRIN1 MASTL TADA2B RBBP8 PPP2R1B IGFBP3 MPP7 NEDD4 SNAPC5 WIPI1 XYLT1 F12 YWHAH TENT2 IL10RA NIBAN2 BAG2 KIF21A SYNCRIP MEX3D ZNF593 CTNNAL1 CENPW MR1 FAS MEGF6 GNG8 POU2AF1 STAT1 IFT25 SERPINB8 SMAD5 RCAN3 MARF1 SERF2 HM13 PTEN ATAD3A EPHX2 SMURF2 CCNB1 SELL RPL27A FZD6 DCHS1 ABCF2 BTG1 SLC66A3 DYNC2I2 RAB23 ELF1 ATP6V0A2 SHCBP1 CDC42BPA SHMT1 CDCA7 IL22 ANKRD9 NSUN6 RGS16 ARHGAP10 GNA15 CBFA2T2 KIF20A TULP4 HSH2D PSRC1 ITGA6 FH HELZ2 RAB11FIP4 CEP152 C6orf52 CALCOCO2 MYBL2 USP18 RGS1 SPPL2A FBXL5 MBD5 ZNF606 CENPL COPB1 SNN CCDC34 SLC37A3 ADK TTBK2 ABCG2 ZNF506 C18orf54 CARHSP1 RAD51 KPNA2 FBXO11 IL13 SSH2 NCOA3 RPL39L AMN1 PDP1 E2F2 IL11RA PARP10 CLIP4 ZXDC U2AF1L4 CORO1B LOC728392 IKZF1 CCR7 SPSB2 WWOX FBXO5 ALG14 MGME1 FGD3 ARHGAP45 P4HA2 MED13L PIK3R3 IL2RA R3HDM2 TNIK ATM UBE2C NIPAL2 RPL23 CALML4 ANXA5 MZF1 ESPL1 SREK1 TUBE1 VAMP5 TTC14 TP53INP1 CASP4 CKS2 MYCBP2 SETX LRATD2 DSN1 RPGRIP1L TPR C9orf72 PTPRN2 MTA3 KIF18B CMC2 CHD2 RTKN2 DCTN5 ZXDB C21orf91 NAP1L2 BLTP1 HYCC1 CEP128 BTBD19 ESYT2 EIF1AD ENGASE GIMAP2 RALGAPA2 CCDC174 ZNF24 POLR3G TEDC2 URGCP TM2D1 RNF168 TLCD3A SLC25A40 CHKB NUP153 VAMP4 COMMD4 ZNF518B TSC22D1 CTLA4 RAB38 S100A4 MERTK CYSLTR1 TRIM44 PLCXD1 ZNF514 DCLRE1B BRCC3 CRBN CD37 PAICS KIF2C C9orf40 C1orf162 RAD54L SP140L RFC4 CHURC1 CYFIP1 TMEM267 UBE2I IL6ST GPCPD1 SCLT1 MTFR2 DEPDC1 E2F7 MKRN1 WRAP53 MAML2 SPG11 OIP5 BNIP3L NDST2 ZNF394 TJP2 FAM111B AKAP5 RSAD2 ZNF286A ITSN2 RMI1 ARHGAP11A EDC3 ANXA2 SYNE1 PCYT1A PECAM1 CNOT4 ZNF468 BIVM EEF1E1 NR3C2 DLGAP5 SEMA4A CENPM ARRDC2 LRRC59 NRROS GOLIM4 FAM228B QSER1 FCF1 IDS ABTB3 APTX ANKH CSE1L DIP2A HLA-F TMT1A AUNIP EVI2B ARL6 RFWD3 NAMPT FIRRM KLHL36 CDK4 ZBTB4 KAT2B PRIM1 MCAM IGF1R HIPK3 DCBLD1 LANCL2 DLG5 MYO1G HMGB2 NUP155 VANGL1 KIF4A FYRD1 CCDC88C NUDT11 SLC46A3 OSBPL3 PCNX2 CHTF18 MGAT4A DNAJC18 TUBGCP3 TRIM4 KDM8 CCNB2 SERPINB6 FIGNL1 SLC6A16 DIPK1A HIRIP3 RFFL DIS3L2 UEVLD KNL1 TMEM97 SIVA1 ZNF573 SPICE1 ABHD13 MOAP1 FAM43A PPCDC LTA NANP GIMAP5 TARBP1 PCLAF WDR59 ORC6 PSMD6 AGPS TLK1 TNFSF13B LAYN MRPL30 SNAP23 CENPK FANCA MX2 GZMK JADE2 SNX13 CHEK1 ABI2 ENC1 SLC38A5 FAM13B GFOD1 HASPIN MARCHF6 LUC7L CD59 PCF11 PHLDA2 NSDHL LRP11 CREB1 ANXA2R UBE2T CTC1 PHTF1 SKA2 MREG GSTCD XRN1 WDR1 ZNF302 RHOH CENPI KIF23 USP13 CRYBG3 DDIAS RAI2 ERCC6L2 GLRX2 GGH TMPO RCAN2 NFKBIZ ACOT7 POLR3K SIRAL1 UFM1 GSAP POLA1 CAMK2G KLHL28 CCDC146 ZFAND6 AURKB SPC24 H2AX PCSK7 CCNA2 ACYP1 SLAMF1 PRR11 ZNF44 IFT80 ZBTB3 PRC1 TUBB6 EME1 PLCL1 COA5 SCYL3 BTN3A2 SLC35G1 TUBG1 WEE1 BRCA2 MICAL2 LGALS3BP EVI5 GALE OSBPL6 PLAC8 KDM7A LPAR6 HPDL EXOC7 ZNF14 SNRPN ASF1B ATAD5 SGTB NDUFB4 PPM1G C12orf76 E2F8 SLC26A11 CCDC91 ABCD2 HOPX UCHL5 H2BC21 ISG15 ZNF226 PML MRS2 HIBCH DGLUCY MAP3K20 NDC80 SCCPDH ZBTB21 BEX2 NEXN SLC16A1 COX20 ZNF134 PSMC3IP DENND4A KHDC1 PTTG1 HERC4 DOCK9 RBM11 RPS6KA2 YIPF4 AOPEP CD44 MCTP2 PALLD SAC3D1 SPATA13 GJC1 IFIT3 CDC42SE2 TENT5A WDR41 NAP1L4 KCTD15 DDX60L RABAC1 RALGPS2 NATD1 RIGI LMF1 EHD4 ZBTB10 PDK1 XKR6 FAM111A SFPQ NCAPD3 NCAPG MTAP DENND5A TRIP13 CNOT9 HAUS2 ZNF12 PARPBP MPZL3 ZHX2 ECT2 CTSO KLF5 RAD54B ABHD17C IRF1 NRDC HEMK1 SELENOH RTN4IP1 ZSCAN18 GBP5 ZNF671 TAF11 ZNF189 WDR19 PRKAA1 ZNF569 ZNF780A PPARA EXOC8 KLHL42 PHKB CXCR4 DNAJC7 PAQR4 FANCI RFK PLK4 RXRA HAPSTR1 ITPRID2 CSAD RIPK2 SERPINE2 CDC23 CDC25C BBS7 ERI2 EMILIN2 NIBAN1 FLT3LG FOSL1 BARD1 SUPT20H CDK6 ZNF84 H2BC5 CD247 H1-2 C2orf68 GBP3 IFIT2 CLIP1 RBM5 RCCD1 TCEANC KNTC1 ZBTB32 FBXO45 RAB18 RMND1 TUBGCP6 COQ7 RAI14 IL26 ZCCHC14 LONRF1 PLAG1 ARSB GRHL1 CYP27B1 MAN2B2 MTHFD1 ERO1B PALS1 BICDL1 JMY CDKN2C MYOF CEP83 ELOVL6 ZNF267 DOCK10 INPP5E SERINC5 INTS7 KAT6B CSRNP2 PLCB1 GUF1 SPHK1 IL17A PDZD8 CTPS1 SYNJ2BP DHRS7B SEPHS1 POLQ FOXRED2 C5orf63 SH3BGRL RACGAP1 DDX5 GLG1 POLA2 PARP14 EIF4E3 SMIM13 GTSE1 DLAT ICA1 SNX1 PHF19 GPR180 UBE2L6 AIFM2 CRYZL1 WDR76 CDC7 CIMAP1B PIR SP110 SIDT1 LY9 AXIN2 PSMA5 RASGRP2 CLSPN RAC1 IRAG2 NOP9 BTN3A3 LPIN2 PLP2 VAPA CNOT7 CTSL TIPIN GINS1 TIMELESS ZDHHC2 MIA3 ADGRG5 ECE2 SPIN3 CHCHD4 PARP2 ARHGAP19 ANKHD1 SCFD1 LRRC20 TEFM HELB RNF125 DNAJC6 SH3PXD2A CD74 TLR1 AIF1L IFIT1 ADPRH DSE ARAP2 B4GALT6 PCED1A SF1 DNA2 HAUS8 CCNF ZNF211 VPS13B DNAJC9 SGCB RAB27A ZNF570 FLVCR2 CRIPT CENPF ASB7 TCEAL9 ZBTB18 SPATA33 TCEA3 TRMT13 STAT2 NKTR HBP1 POLE2 MELK SNRNP25 TARDBP IFIT5 CD53 INF2 NOG PPP3CA RASGRP3 P2RY10 CEP55 CDC45 RETREG1 ARHGAP12 STXBP1 ARL4C GINS2 RPAIN NLN DUSP16 IL4 SPAG5 KLF12 POLR2D PLA2G2C BRWD1 CDKN1A EZH2 TNFRSF18 GOPC ZW10 TROAP CYP1B1 NOP53 USP34 FLACC1 NSD2 EXPH5 CKAP2 SORD NR3C1 RNASEH2A PCTP TCP11L1 HDAC4 TRIM56 RTP4 RIT1 ATXN1 CLIC5 PRIM2 USP46 SEL1L3 ZMYM2 ZNF862 PTS KIF1B UBL3 SEPTIN6 ACVR1C CD320 GIMAP6 UBA7 PLXDC1 NAPSA ZC3H7B ZMAT1 CENPU SMC2 WDR5 CPSF2 TBC1D32 IL16 JAK2 KATNB1 TMEM59 ATG7 IFI35 NTAQ1 SOS1 ATP9A MCM7 ESCO2 RBM14 LMNB1 SURF1 IMPA2 SNRK MKI67 ZNF571 TTC32 KLHL24 ABRAXAS1 TMEM107 TRIB2 PRKACB GIMAP8 ZC3H7A SAT1 UBE2D3 KLHL7 DMAC1 MAT2B ATP6V1H CHAF1A RDH10 ZNF350 PIK3IP1 RECQL4 CD84 ZWILCH PIAS1 GOLGA8N EML4 MPST METRNL IZUMO4 SAP30L SKA3 RBM25 GJB2 ZBTB37 SUN1 MKX SESN3 KIF3B MACIR SCML4 MZT1 PABPC1L NABP1 FBXO9 KLF13 ITM2B LMBR1 SCAF11 CEP78 HEATR5A RSBN1 GPR19 DDX60 KDM2A TBC1D1 ZNF83 LENG8 SEC31B MBTD1 SPRED2 BICRAL PRG4 FBLN5 IL23R XPO4 SOCS1 GSTK1 CDKN1B ZMYM1 USP25 ARMC9 ZNF827 PCMTD2 TGOLN2 STING1 MALSU1 TM6SF1 SLC27A2 THG1L TRAFD1 CEP68 RBFOX2 PRTFDC1 RBM43 DENND1A DDIT3 LGALSL TXNL4B PTCD2 PERP ZMAT3 CNN3 ZMYND11 TCF19 PPM1K RNASEL C7orf57 CDCA8 SCML1 GLDC CD69 ZC3HAV1L ANXA1 IFTAP NMU HLA-E SLC40A1 FZD3 GLCCI1 EXTL2 MYO19 TTLL5 KLF2 TMEM140 SRD5A1 SWT1 GET1 FAM169A TNFRSF14 COA7 MFSD8 FGFR1OP2 USP27X SELENOI WDR35 DPP4 SPMIP4 ANAPC16 NABP2 MIMS1 CKLF TRIP6 TSHZ2 TOX4 ARMH1 CACNA1I TYMS DUT FGL2 RTTN KANSL1L ACP5 GALNT18 ZNF217 CDCA3 CDKN3 BTN2A2 MANEA CCDC138 MRPS15 RBM4 PGAM5 RRM2 MARCHF8 PLS1 PPP2R5C BSPRY NUDT21 RNF144A ZNF254 SLFN5 POLD1 WHAMM SENP6 THAP9 MAN1C1 ZXDA DONSON IFT22 ALG13 EZH1 FNBP4 LRR1 SGO2 CFLAR BIRC3 FLVCR1 CEP120 CFL2 NEFH TSPAN13 PXDC1 SKP2 FAR2 CASK MRPL37 NCAPD2 TMEM50B SAP30 INTS11 SUV39H2 GPR18 SGSM2 NFKB2 MAP3K1 SESN1 DHFR FOSL2 PARP8 ELL2 SGO1 ZNF529 BBX BRCA1 TAF1A HAPLN3 RNLS ACOX3 DNAJC27 SLC25A19 STAMBP CDCA2 BRMS1L PHYKPL NCAPH2 ENY2 CTNNA1 ST8SIA1 PHF11 SLC67A2 TMEM201 PHC3 TRADD IER3 CAPN3 RAD51AP1 ZNF397 PLAC1 COA1 TEX30 TTC3 MAN1A2 IRF9 MSC NUMA1 L2HGDH SPC25 ZNF148 ANKRD44 MAST4 MCM3 ZNF493 KDM3A TNFRSF21 CLN6 CASP7 GPC3 HSPA1L HPSE AIG1 PNISR GSDMB ZNF641 LRRC32 JADE3 NT5DC2 TPD52 TAPBPL CDCA5 YPEL5 ZNF555 RSU1 PSME3 MTMR2 KIFC1 SP100 CYTH1 PHF1 CBX4 ANK3 ZEB2 COQ3 HIC1 APOL6 NUDT6 MALT1 FAM131A SEPTIN10 KIFBP DAPK1 BLM TMC6 CHAC2 MRPL42 GATAD2B USP1 VCPIP1 RICTOR NIPA2 CDT1 MTBP ZC3H12C FBXO3 SKA1 ZNF831 APOL2 MND1 PNRC1 GALT NME7 KIF22 DTL CDK5 KMT5B KCNN4 DTX3L MYL6B CEP43 PHKA1 SYNRG SLF1 CLDND1 HMMR CENPO N4BP2L2 MZB1 ATOSA SAMD9L PHEX SLC31A1 COPRS MXD4 MAK KMT2A SAMD4A LYRM9 FANCL MCM10 ZWINT IL24 FKBP4 PTPN4 ZNF652 PHTF2 NET1 KIAA1671 RIMKLB C17orf58 GALNT2 STK4 MCOLN2 TPX2 PAQR8 AK5 ALKBH7 ZBP1 BBIP1 HSD11B1 PIGF TMEM131L GPR27 ADA2 CD58 RUNX2 TXK TMEM106B MAPK8IP3 RSRP1 NEIL3 GALM SLCO3A1 MICU3 N4BP2L1 KLHL34 FAM162A BCL2 VPS13D SRSF11 RAB5A ITK CNST PDE3B KNSTRN TRIM22 VPS37A SLC43A3 GIMAP7 GRAMD1A NCALD ADAM12 ARHGEF3 ARHGAP25 FRY SAAL1 TMED10 PIF1 IFT56 ZNF91 EEIG1 RAD18 BORCS5 GBE1 FANCG PPP1R2 WDR54 GBP2 CCDC86 GINS4 IFI6 JMJD1C C12orf75 CORO1C PTPN6 IFIH1 PGGHG EPG5 GIMAP1 SLCO4A1 H4C3 CTSB TC2N L3MBTL3 FSD1L ORC1 KCNA3 CDC25A PIK3C2A CARF BORA CBX7 VNN2 NCAPH CLCC1 ARL3 DENND11 POP7 COG2 CMTR1 SNX5 SLC35G2 TBC1D7 ITGB7 GPRASP1 GFI1 VPS13C COL6A3 XBP1 PPP1R3B PHF20L1 EGFL6 IKZF2 GCNT2 SRGAP2 SMC4 ZNF33A KLHDC1 ZNF655 RBL2 POC1A CCP110 PTGFRN FABP5 TANC1 MCM8 SETD7 LIPT1 ITIH4 WDHD1 RNF216 TRAT1 NDUFB8 ASH1L MCC IL1A EXOC5 C3orf52 GPSM2 EXOSC3 SNTB1 BCAS4 ERI1 LMO7 NUF2 TNFRSF8 PARP11 DPEP2 KIF11 NEURL3 PEA15 NETO2 ZGRF1 TIAM2 MYLIP LY96 RSL1D1 PPP1R3E TNRC6B EPB41L3 MLLT3 BUB1B TOR4A OAS1 NCAPG2 TUG1 YPEL3 JAK1 ZNF367 FBXO6 ZNF780B ST6GALNAC1 ZNF548 HSBP1L1 MMAA TOP2A PLEKHB1 FBRSL1 GTF2F2 FKBP1B TRAPPC6A PBK CD55 MSL3 PKP4 PRSS23 FCRL3 USP15 SATB1 ZNF844 PBXIP1 ACTN1 CASZ1 HAVCR2 LINS1 RIPOR2 VEZF1 ZNF224 LAMP3 RNF24 UBE3C IFNGR2 POU6F1 PARP9 PPIF DACT1 CKAP5 DUSP6 DARS2 POLD3 HMOX1 TRIM73 ZNF449 IPO5 AMDHD1 SERPINB9 NXPE3 CCL20 KMT2E TTC8 PCNX1 RBM6 SOS2 TBC1D15 ATP13A3 ZNF419 STK17B ITGA2 PANX1 NLRP1 SLC35F5 TASL SNX24 SAMHD1 ADAM9 NR1D2 IPCEF1 RFC5 APH1B UNG FASLG ZNF709 NCKAP1 SPDL1 CKS1B SNX2 ZNF776 H2BC9 CHRNA5 ZC3H6 LMNA LRP12 CDC14A SETDB2 GSTZ1 SEPTIN11 TLE3 ZNF708 GZMB RNF111 PTGER2 SLC6A6 MORC3 KATNAL1 SDC4 CD274 TRA2A CCDC15 ZBTB41 TRIM52 DYRK2 IFI44 CCNE2 GBP6 APOL1 MYH10 PSTPIP1 ALDOC LRCH3 MED6 THOP1 RAD51C SACK1D ITPRIPL1 NUP37 GBP4 SAR1B TTK ZNF627 VDR SMS STX17 RYK TMEM63A LLPH MXI1 PYROXD1 FLT1 GMNN INPP1 ST3GAL5 LPIN1 HYLS1 FOXM1 SPIRE1 MTFMT PIK3C3 SRM IFITM1 PRMT3 IL9 EMP1 FASTKD2 PON2 CLPB H3C7 MARCHF3 CCSER2 DSCC1 ENTPD4 NELL2 RAPGEF6 HNRNPAB ZNF404 FANCB IKBIP DEPDC1B TRIM5 CMPK2 MCM2 CPAP TOGARAM2 ZNF441 RAB27B PSPH SSR3 CEP15 NCOA2 FEN1 ASPM ANLN MCM5 ZNF638 TMEM87A CENPQ ZFP62 AVIL NLRC5 TLE4 BCL10 ZNF540 PCMTD1 OTULIN HLA-C C1orf53 MAST3 RELCH LACTB2 CASP1 HIVEP2 DORIP1 TMEM237 EED CEP57L1 UBR2 PCSK5 TGFBR3 CTDSPL ZNF10 GSTA4 RAB11FIP2 RMDN2 CLC PLEKHG1 APOOL DMC1 CXCL10 GEMIN6 PTPRC PRKAR1A CD226 IL5 CA2 TRPC1 DNAJC15 ELK4 MBD1 PAN2 GPAT3 POLDIP2 BBS2 SEH1L DPYSL2 MIMS2 NPHP4 RECK CALU NDC1 NCS1 AURKA C4orf46 TTC9C SORL1 AMT CYP2U1 BCL11B MYO5A EPB41 KPNA4 TXNIP CEBPB PDE7A TSR1 CAMK1 IL4R RASGRF2 DDX17 DPYD KDM4C NGLY1 FAM216A KDM5B RNF213 CTSH FANCD2 NME3 MCUR1 CLN5 KHNYN CIP2A TNFRSF10D PPM1A C12orf60 NBEA CAVIN3 ICMT RFX3 BUB1 MED28 C16orf95 STMN1 MAGED2 CREBRF FYB1 RRM1 ZNF239 ATAD2 SLC44A2 HELLS HNRNPDL ERMP1 RNPC3 ZMYM6 CSF2RB CENPH RPP30 FHIT MX1 KIF14 BEX4 DUSP4 SEC61A1 ETS2 SIPA1L1 NQO1 TMEM71 ALDH1B1 TESPA1 SLC7A6OS GPATCH11 ZNF207 CD47 BTG3 MAP3K8 UBE2M HERC6 SLC38A10 SCAF4 PKMYT1 ZBTB20 HIPK1
